Paper: PMC12635170
Gene lists read by software from the paper's tables and supplementary files (Rummagene). Names were converted to human gene symbols, whatever the organism studied; row order is not kept.

Column: 42003_2025_Article_9005.nxml-Table_1-PRIMER_SEQUENCE_5_-_3
Genes (15): NFE2L2 BAP1 GRIN2A DAXX KMT2C AICDA APOBEC3B MAP3K1 APOBEC3H NOTCH2 SLC34A2 BCL2L1 APOBEC3A NOTCH1 BARD1

Column: 42003_2025_9005_MOESM1_ESM.pdf-0-Gene_ID
Genes (12): RBX1 PARG TDP1 POLD1 PMS1 POLR2D NEIL2 LIG1 POLR2B RPA2 POLE APTX

Column: 42003_2025_9005_MOESM1_ESM.pdf-1-UVSSA
Genes (16): XRCC2 BARD1 GTF2H3 PRKDC FANCM FANCC GTF2H4 ANKRD44 TIMELESS ERCC6 FANCD2 PALB2 PPP6C RNF8 MDC1 EYA3

Column: 42003_2025_9005_MOESM1_ESM.pdf-2-CDKN2D
Genes (19): TOP2B CHEK2 PER2 ARID1A PBRM1 TEP1 SMG6 ABL1 GAR1 SMARCA4 DAXX SMARCA2 POLN POLI MAD2L2 TOPBP1 CLSPN NFRKB SMARCC2

Column: 42003_2025_9005_MOESM3_ESM.xlsx-COSMIC_GENES-Unnamed_24
Genes (23): CBFB SYK EIF3E MAST2 ALK RET FUS HMGA2 VTI1A CLDN7 ETV6 PDGFRB KMT2A CIITA TFE3 ERG EWSR1 NUTM1 BRAF PLAG1 ROS1 NUP98 SLC45A3
